Paper: PMC13726166
Source: Rummagene, which extracts columns of genes from supplementary tables. Genes are given as human symbols even where the study used another organism, and not in the table's order.

Column: v1.xml--Unnamed_0
Genes (5): GPX8, LBH, MFAP2, P4HA3, SERPINE1
